Paper: PMC11284569
Gene lists read by software from the paper's tables and supplementary files (Rummagene). Names were converted to human gene symbols, whatever the organism studied; row order is not kept.

Column: main.nxml-Table_2-gene_symbols
Genes (14): AIM2, APLF, EFEMP2, EML6, HNRNPH1, IVD, LGALS3, LGALSL, NXN, PCBD1, PIK3AP1, RPL7, SLC39A14, SNRPB2

Column: mmc2.xlsx-S9_overlapping_DMRs-Unnamed_3
Genes (1117): ABCC1, ABCC5, ABCF1, ABHD18, ABHD4, ABI3BP, ABITRAM, ABLIM1, ABR, ABRAXAS1, ACRBP, ACSF3, ACSL1, ACSS3, ACTR2, ACVR1, ACVR1B, ADAM28, ADCY3, ADCY4, ADCY9, ADGB, ADGRA1, ADGRE3, ADGRF1, ADGRL2, ADIRF, ADORA3, AGPAT1, AGTR1, AGTRAP, AHCYL2, AHSP, AIF1, AIM2, AJAP1, AK1, ALPL, AMD1, AMPD3, AMZ1, ANK3, ANKFY1, ANKRD11, ANKRD13D, ANKRD55, ANKRD60, ANO1, ANO3, ANO4, ANO6, ANP32E, AOAH, AOC1, APBB2, APLF, APOM, APTX, AQP1, ARFGAP1, ARHGAP12, ARHGAP22, ARHGAP24, ARHGAP25, ARHGAP26, ARHGAP27, ARHGEF10, ARID1B, ARID5B, ARL5C, ARMC2, ASB2, ASRGL1, ASXL3, ATAD1, ATF6B, ATM, ATP11A, ATP6V0A2, ATP6V1C1, ATP6V1E2, ATP8B4, ATRAID, ATRIP, ATXN1, ATXN1L, AVIL, BACH2, BATF2, BCAS1, BCL2, BCL2L11, BCR, BDNF, BID, BLM, BPNT1, BRD2, BRD4, BRF1, BRI3BP, BTBD3, BTLA, BTNL8, C1QTNF4, C1orf198, C1orf74, C22orf15, C4orf17, C5AR2, C9, CA12, CACNA1A, CACNA1C, CACNA2D4, CALD1, CALML4, CAMKK1, CAPG, CASP10, CASP2, CAST, CAVIN1, CBFA2T3, CBX5, CCAR1, CCDC102B, CCDC126, CCDC141, CCDC146, CCDC200, CCDC40, CCDC57, CCDC9B, CCK, CCL23, CCL24, CCN4, CCND1, CCND2, CCRL2, CCSER1, CCSER2, CD22, CD244, CD247, CD300LB, CD300LG, CD34, CD3E, CD3G, CD59, CD63, CD82, CDA, CDC37, CDC42BPB, CDC42EP3, CDC50A, CDC5L, CDC6, CDH20, CDH8, CDIP1, CDK2AP1, CDKN1C, CDYL, CEBPE, CENPP, CENPQ, CFAP61, CFAP68, CFAP97D1, CGA, CHAMP1, CHCHD2, CHI3L2, CHL1, CHN1, CHN2, CHP1, CHRM5, CHRNA5, CIC, CIT, CKMT2, CLASP2, CLCN6, CLCN7, CLEC12A, CLEC9A, CLGN, CLIC1, CLIP4, CLMN, CLP1, CMIP, CMTM7, CNOT9, COBL, COG6, COL11A2, COL18A1, COL23A1, COL4A1, COMMD1, COMMD3, COPS3, CORO1B, CORO1C, CPE, CRADD, CREB1, CRTAM, CSF3R, CSNK1E, CTBP2, CTDSPL, CTNNBIP1, CTNNBL1, CTR9, CTSG, CTSZ, CUL4A, CUX1, CWF19L1, CXCR2, CYB5D2, CYBC1, CYP2U1, CYTH1, CYYR1, DAAM1, DAPK1, DAPP1, DAXX, DBN1, DBX1, DCAF8, DCDC2C, DCTN2, DDAH2, DDR2, DDX39A, DDX46, DEF8, DEFB124, DENND3, DGKA, DHRS12, DHX16, DIABLO, DIP2C, DNAAF9, DNAH8, DNAH9, DNAJB9, DNAJC24, DNAJC6, DOCK1, DOK3, DOK4, DOP1B, DPPA4, DPY19L1, DPYSL3, DRC7, DST, DTD1, DTNB, DYNAP, DYNC1H1, DYNLT5, DYRK3, EAF1, EAF2, ECRG4, ECT2L, EEF2K, EFEMP2, EFNB2, EGLN3, EGR1, EHBP1, EHD1, EHF, EIF2AK2, EIF2B5, EIF3I, EIF4G3, EIF5A, ELANE, ELF1, ELMO1, ELP3, EML6, EMX2, EPB41L3, ERG, ERICH1, ERLN, ERP29, ESRRB, ETV5, ETV6, EXOSC2, EXTL3, EYA4, F2R, FABP5, FADS2, FAM124B, FAM135A, FAM20B, FAM20C, FAM228B, FAM234A, FAM53A, FAR1, FAR2, FBRSL1, FCGR2A, FCGRT, FEZ2, FFAR2, FGD4, FGFR2, FGR, FHIP2A, FHL2, FIP1L1, FMN1, FNIP2, FOXC2, FOXI1, FOXK1, FOXK2, FOXP1, FOXRED1, FRA10AC1, FRMD4A, FRMD4B, FXYD1, FZD6, G0S2, G2E3, GABBR1, GABPA, GALNT1, GALNT12, GAS7, GATA3, GCA, GCSAML, GFI1, GHR, GJB2, GJB6, GLMP, GLYCTK, GMPPA, GMPR, GNAI2, GNGT1, GOLGA3, GOLIM4, GP5, GP9, GPD2, GPR27, GPSM3, GRAP2, GRB7, GRID2, GRM3, GRM7, GSC, GSTA4, GSTCD, GYPC, H4C7, HAS3, HDAC1, HDAC4, HDAC5, HDAC7, HES7, HEY1, HEY2, HFE, HGS, HIPK2, HIPK3, HIVEP1, HIVEP3, HK1, HK3, HLA-DMB, HLA-DOB, HLA-DPA1, HLA-DRA, HLA-E, HLA-F, HM13, HMBOX1, HMX3, HNRNPH1, HNRNPLL, HNRNPU, HOXB7, HOXC10, HOXD9, HPD, HPGDS, HPS4, HRH4, HRK, HSD17B8, HSPA1A, HSPA2, HTT, IBTK, ICOS, IDNK, IDO1, IFI44L, IFT140, IFT57, IFT88, IGF1R, IGF2BP1, IGF2BP3, IGFBP3, IGSF21, IL10, IL12RB1, IL16, IL17RE, IL18BP, IL18R1, IL18RAP, IL1R1, IL27, ING5, INPP4A, INPP5A, INPP5B, INPP5D, INTS3, INTS4, IPCEF1, IPO11, IQCE, IQCJ-SCHIP1, IRAG1, IRF5, IRF8, ISLR, ISLR2, ITGAM, ITIH1, ITIH5, ITK, ITPKB, ITSN1, IVD, JAML, JHY, JMJD8, JRKL, KALRN, KCNIP1, KCNK17, KCNMA1, KCNMB2, KCNQ1, KDM4B, KHDC1, KIAA0513, KIAA0586, KIAA0930, KIAA1549, KIAA1549L, KIF12, KIF13B, KIF21A, KIF25, KIFC1, KL, KLC2, KLF11, KLF15, KLF6, KLHDC2, KLHDC8A, KLHL26, KLHL5, KLRG1, KMO, KMT2E, KPNB1, KSR1, LAIR1, LARP7, LDB1, LDHB, LEPR, LGALS3, LGALSL, LGI2, LGMN, LHFPL2, LHPP, LHX8, LIAS, LIMK1, LIMK2, LIMS1, LIN54, LITAF, LMAN1, LMLN, LMO2, LMO4, LMTK1, LNPEP, LPCAT1, LPCAT2, LRIG1, LRPPRC, LRRC8B, LRRFIP1, LSG1, LSM5, LST1, LTA, LTB, LTB4R, LYL1, LYSET, LZTS2, M1AP, MAB21L3, MACF1, MACROD2, MAD1L1, MAML1, MAN1C1, MAN2A2, MANBAL, MAP3K11, MAP3K7CL, MAP7, MARCHF8, MARCO, MAST2, MAST4, MB, MBP, MCF2L, MCM7, MCPH1, MDM2, MED12L, MEF2C, MEIOB, MEOX2, MEPCE, MEST, METTL22, METTL24, MFGE8, MFSD1, MGMT, MGRN1, MGST2, MICAL2, MICU3, MIER1, MKLN1, MKNK1, MKRN1, MLH1, MMAA, MNDA, MOGS, MOSMO, MOV10L1, MPEG1, MPHOSPH10, MPZL1, MPZL2, MRO, MRPL23, MRPL33, MRTFB, MS4A6A, MSH5, MSH6, MSL2, MSRB3, MTARC1, MTFR2, MTMR7, MTO1, MYB, MYBL1, MYO5C, MYO9B, N4BP1, NADK, NADSYN1, NAP1L1, NCF4, NCOA4, NCOR2, NDE1, NDRG1, NDST1, NDUFAF6, NDUFB10, NDUFS2, NFAM1, NFATC2, NFE2L3, NFIB, NHSL1, NIP7, NLGN1, NLRC4, NLRP3, NME5, NMT2, NMUR1, NOD2, NOS1, NPAS2, NPNT, NPY, NRIP1, NSMCE1, NTMT1, NUB1, NUDT1, NXN, NXPE3, NYNRIN, OLR1, OPCML, OPN3, OR2I1, OSBPL5, OSBPL6, P2RX1, PACRGL, PACS2, PACSIN2, PAK2, PAM, PAM16, PAPLN, PAQR3, PAQR8, PARD6A, PARD6B, PARVB, PBX2, PCBD1, PCBP4, PCED1B, PCK2, PCYT2, PDCD2, PDE1A, PDE4D, PDIK1L, PDLIM3, PDP2, PELI2, PFDN6, PGLYRP2, PHACTR1, PHACTR4, PHC3, PHF21B, PHLDB1, PIGU, PIK3AP1, PIK3CB, PIK3CD, PIK3CG, PIK3R6, PIPOX, PLAC9, PLAT, PLAUR, PLCH1, PLCL2, PLD3, PLD4, PLEK, PLK2, PLRG1, PLXNC1, PMP22, PNKD, PNOC, POLE, POLH, POLR3D, POR, POSTN, PPCDC, PPFIA1, PPP1R9A, PPRC1, PPT2, PRCP, PRDM1, PRDM16, PRDM2, PRDX5, PREX1, PRKAG2, PRKAR1B, PRKCH, PROSER3, PRR29, PRR4, PRR5L, PRR7, PRRC2A, PRRC2B, PRTN3, PSMB9, PSORS1C1, PSPC1, PTEN, PTGFRN, PTK2B, PTPRB, PTPRC, PTPRE, PTPRN, PTPRN2, PTTG1IP, PTX4, PUM3, PXN, QTMAN, RAB13, RAB31, RAB32, RAB40C, RAB6B, RABEP2, RAC2, RACGAP1, RAD17, RAD51AP1, RAD54B, RAE1, RALGPS1, RARA, RASSF5, RBFOX1, RBM20, RBM39, RBM47, RBP5, RBP7, RBPJ, RCSD1, RDH10, REDIC1, REEP3, REL, RETN, RFTN1, RGL1, RGS10, RGS14, RHBDL1, RHBDL3, RHOBTB2, RHOD, RHOG, RIC8A, RIN2, RIOK1, RIPOR1, RIT1, RNASE2, RNASEK, RNF13, RNF19A, RNF19B, RNF212B, RNF220, RNF39, RNH1, ROBO4, ROCK2, ROPN1L, RPL23A, RPL24, RPN1, RPS18, RPS6KA1, RPS6KA2, RPTOR, RRAGD, RSPH14, RSPH4A, RTN4, RUBCNL, RUNX2, RUNX3, RWDD2A, S100A9, S100PBP, SACK1F, SAMD3, SASH1, SAV1, SBF2, SBNO2, SC5D, SCAND3, SCARB1, SCARF1, SCIN, SCLT1, SCN1B, SECTM1, SELENOP, SEMA3C, SEMA4B, SENP5, SENP8, SERPINA1, SERTAD2, SETD2, SF1, SF3A3, SGCE, SH3BP5L, SH3GLB2, SH3RF3, SH3TC1, SHC1, SHQ1, SHROOM3, SIAH1, SIGLEC12, SIK3, SIPA1L3, SIRPB2, SIRT5, SIX2, SKAP1, SKI, SKIC2, SKIDA1, SLAMF1, SLAMF7, SLC11A1, SLC11A2, SLC12A6, SLC12A7, SLC16A3, SLC17A2, SLC22A4, SLC23A2, SLC24A1, SLC25A29, SLC2A10, SLC2A9, SLC32A1, SLC35A5, SLC38A1, SLC38A12, SLC38A7, SLC39A1, SLC39A14, SLC45A4, SLC48A1, SLC67A1, SLC6A15, SLC6A16, SLC7A7, SLX9, SMAD9, SMAP2, SMC5, SMCO4, SMPD1, SMURF1, SMYD1, SNAP23, SNAP25, SNAP91, SNRPB2, SNRPD3, SNTB1, SNX10, SNX21, SNX24, SNX27, SNX8, SOAT1, SOCS2, SOCS7, SORBS1, SORBS3, SORCS2, SORL1, SOWAHC, SPACA6, SPATS2, SPECC1, SPEG, SPESP1, SPG7, SPHK2, SPI1, SPINT2, SPMIP8, SPN, SPNS1, SPP1, SPRED2, SRGN, SRRM4, ST6GALNAC6, ST7, ST8SIA4, STAU2, STEAP1B, STIMATE-MUSTN1, STK17B, STK31, STK32C, STK38L, STON2, STOX2, STX11, STX7, SUGCT, SWT1, SYDE1, SYNGAP1, SYT9, TAAR6, TAC1, TAFA2, TAMM41, TBATA, TBC1D14, TBC1D16, TBC1D2, TBCD, TCEA2, TCEANC2, TCERG1L, TCF12, TCF19, TCF7L2, TCN1, TCTN2, TESPA1, TET2, TEX14, TFDP1, TFEB, TG, TGFB1I1, TGFBI, TGFBRAP1, TGIF1, TGIF2, TGM5, THADA, THEMIS, THEMIS2, TIE1, TK2, TLN2, TLR1, TM6SF1, TMCO1, TMED10, TMED2, TMEM144, TMEM150B, TMEM154, TMEM263, TMEM273, TMEM52B, TMEM71, TMIGD2, TMPO, TNFAIP3, TNFRSF19, TNFSF10, TNFSF12, TNFSF13B, TNFSF4, TNRC6A, TNS3, TNXB, TOP1MT, TOP2A, TOP3B, TP53I11, TPPP2, TPRG1, TRA2B, TRABD, TRAK1, TREM1, TREML2, TRIM10, TRIM26, TRIM27, TRIM29, TRIM39, TRIM39-RPP21, TRIM46, TRIM6-TRIM34, TRIP13, TRRAP, TSEN34, TSPAN32, TSPAN4, TTBK1, TTC17, TTC19, TTL, TUBA1C, TUBB, TUBB2B, TUBGCP2, TXK, TXNRD2, UBASH3A, UBE2D1, UBE2Z, UFL1, UMODL1, UNC13D, UNC45A, UNC79, UPB1, UPP1, USP50, USP6NL, VAMP8, VCAM1, VENTX, VGLL4, VMA12, VMP1, VNN1, VOPP1, VPS25, VPS41, VPS52, VRK2, WBP1L, WDFY2, WDFY4, WDR20, WDR46, WIPI2, WNT2, WNT5A, WNT9A, WRAP53, WWP2, XPR1, XXYLT1, XYLT1, YBX3, YPEL5, YWHAG, YWHAZ, ZBTB14, ZBTB16, ZBTB38, ZBTB42, ZBTB47, ZC3H12D, ZCCHC3, ZCCHC8, ZFP36L1, ZGPAT, ZKSCAN2, ZMIZ1, ZNF250, ZNF263, ZNF384, ZNF385C, ZNF423, ZNF502, ZNF516, ZNF598, ZNF622, ZNF655, ZNF704, ZNF71, ZNF710, ZNF830, ZNF883, ZNRF3, ZP2, ZSWIM1

Column: mmc2.xlsx-S12_validated_blood_DMRs-Unnamed_3
Genes (42): AIM2, APLF, APOM, APTX, ATF6B, ATM, C1orf74, CCSER1, CENPQ, CUX1, ECT2L, EFEMP2, EIF5A, EML6, F2R, GPR27, HNRNPH1, IVD, KL, LGALS3, LGALSL, LIAS, MDM2, NMUR1, NPY, NXN, NXPE3, OPN3, PCBD1, PDIK1L, PIK3AP1, RAD54B, RGL1, RPL7, SKI, SLC35A5, SLC39A14, SNRPB2, TBCD, TMPO, TRIM39-RPP21, ZBTB42
